Source: Rummagene, which extracts columns of genes from supplementary tables. Genes are given as human symbols even where the study used another organism, and not in the table's order.

Genes (18): NT5E ICAM1 SALL4 CD47 NANOG CD44 AFP ANPEP THY1 POU5F1 PROM1 LGR5 KRT19 DLK1 CD34 MRC1 CD24 SOX2
Column: 41419_2025_Article_7983.nxml-Table_1-HCC_CSC_markers

Paper: PMC12402491
